Paper: PMC6112826
Source: Rummagene, which extracts columns of genes from supplementary tables. Genes are given as human symbols even where the study used another organism, and not in the table's order.

Column: oncotarget-09-31942.nxml--Database
Caption: It appears, then, that regulation of gene expression by MSR**1**  GWAS association with risk of malignancy for genes putatively regulated by MSR1 from two GWAS databases, and cancers associated with dysregulation of kallikrein genesNHGRI-EBI GWAS CatalogBRSK1CA11CYP2A6DBPFUT1FUT2GMFGKCNN4KLK2KLK3LRFN1LYPD5SBK2SSC5DSULT2B1TARM1ZNF283GWAS central (-log ≥2)ACTN4CPT1CCYP2S1HSD17B14KLK4RUVBL2TP73TULP2Kontas and Scorilas [8]KLK3 (PSA)KLK5KLK6KLK7KLK8KLK9KLK10KLK11KLK12KLK13KLK14KLK15
Genes (36): ACTN4, BRSK1, CA11, CPT1C, CYP2A6, CYP2S1, DBP, FUT1, FUT2, GMFG, HSD17B14, KCNN4, KLK10, KLK11, KLK12, KLK13, KLK14, KLK15, KLK2, KLK3, KLK4, KLK5, KLK6, KLK7, KLK8, KLK9, LRFN1, LYPD5, RUVBL2, SBK2, SSC5D, SULT2B1, TARM1, TP73, TULP2, ZNF283
